Source: Rummagene, which extracts columns of genes from supplementary tables. Genes are given as human symbols even where the study used another organism, and not in the table's order.

Genes (9): GZMK, NFKBIA, CXCR4, JUN, JUNB, IFRD1, RGS1, CD8B, CD69
Column: 41375_2025_2766_MOESM2_ESM.xlsx-Supplementary_Table_3-Supplementary_Table_3_-_Gene_signatures_used_for_functional_annotation_of_clusters

Genes (8): PRF1, GZMH, FGFBP2, GIMAP7, LGALS1, CD52, GNLY, GZMB
Column: 41375_2025_2766_MOESM2_ESM.xlsx-Supplementary_Table_3-Unnamed_1

Genes (25): CD40LG, PRF1, TNFRSF4, CD47, LAMP1, CD27, IL2RA, CD69, GZMB, HLA-DRA, EOMES, GNLY, CCR7, IFNG, TNFRSF9, GZMA, CD3E, BTLA, ICOS, FASLG, CTLA4, TNFRSF18, LAG3, CD8A, CD8B
Column: 41375_2025_2766_MOESM2_ESM.xlsx-Supplementary_Table_3-Unnamed_2

Genes (7): GZMA, TBX21, EOMES, GZMH, FASLG, GZMB, PRF1
Column: 41375_2025_2766_MOESM2_ESM.xlsx-Supplementary_Table_3-Unnamed_3

Genes (13): NKG7, CD8A, IKZF2, HAVCR2, GZMB, FOXP3, IKZF4, MAF, CD8B, BATF, PRF1, LAG3, CTSD
Column: 41375_2025_2766_MOESM2_ESM.xlsx-Supplementary_Table_3-Unnamed_4

Genes (25): TXK, HCST, AOAH, EOMES, C12orf75, SLAMF7, CHST12, FASLG, TCF7, CCR5, OASL, ABI3, IL7R, CCR7, LEF1, CXCR6, SELL, HOPX, ITM2C, PRF1, CST7, CXCR3, F2R, S1PR1, SATB1
Column: 41375_2025_2766_MOESM2_ESM.xlsx-Supplementary_Table_3-Unnamed_5

Genes (25): GZMK, PLIN2, GPR183, GZMB, CXCL13, CCL5, ZFP36, FOSB, GZMM, LYST, PLSCR1, CD69, PRF1, CD70, CCL3, DUSP2, RAB27A, S100A4, TNFRSF9, TNFSF4, CDKN1A, TOX, FOS, S100A11, LMNA
Column: 41375_2025_2766_MOESM2_ESM.xlsx-Supplementary_Table_3-Unnamed_6

Genes (13): TNFRSF9, CD8A, CRTAM, ID2, CCL4, XCL1, SAT1, PDCD1, CST7, DUSP4, LAG3, IFNG, KLRD1
Column: 41375_2025_2766_MOESM2_ESM.xlsx-Supplementary_Table_3-Unnamed_7

Genes (540): NUDC, TXN, RNF26, TAF12, DHFR, PPIA, TMEM14C, RAD51, CMPK1, LIG1, CIT, NOP58, HNRNPA2B1, BANF1, TYMS, SAE1, RHOA, NDUFB6, EIF3L, SPCS1, SMC1A, FEN1, DTL, EIF4H, PRDX1, DAP, S100A11, NCAPG, CCNB2, CDKN3, NDUFC2, CISD3, CDCA8, VDAC3, CCNB1, ROM1, NDUFA11, TUBG1, PCBP1, EWSR1, UBE2C, LSP1, CALM3, NUSAP1, BUB1B, ITGB7, ZDHHC2, ATP5IF1, LSM6, PSMD13, ANAPC11, CENPM, PDAP1, NDC80, RDM1, PLK1, RAD51AP1, CYBA, FLNA, PDLIM1, ANXA5, KIF11, UHRF1, ANAPC5, EBP, NSMCE2, RFC1, MRPL42, NT5C3B, ANXA2, LGALS1, HMGN2, LBR, EXOSC8, AURKA, PRDX2, TK1, RPS27L, PHF5A, MTHFD2, ORC6, DNAJC9, RFC3, HMGN5, COTL1, SSR2, SMC6, PSMB6, TACC3, FIGNL1, HEXB, DNMT1, PRDX4, PSMD14, MYO1G, SRSF1, MIS18A, CD48, ANXA6, SF3B6, CKS2, SNRPE, IFI30, RASGRP2, SUMO3, ARPC4, MRPS18C, TAF10, HMGB2, TKT, CFL1, ASF1B, SET, PBK, YWHAB, SRSF7, PSMB5, ENO1, MXD3, KIF23, NME1, PFDN6, COMMD3, CEP55, CDK2, NDUFB7, PSAT1, CDCA3, ATP5PO, KRTCAP2, HINT1, SDHD, ACTB, RRM1, H2AC8, CENPL, MAZ, WDR1, TUBA1A, ACTR3, SUMO2, RACGAP1, FZR1, CKAP2, SDF2L1, MAPRE1, CISD1, LSM2, NUDT21, HNRNPU, DERA, SNRPA, COX5B, CAPG, TCF19, MCM7, CENPA, COX20, GMFG, KIFC1, CBX1, NCAPD3, POMP, UBE2T, ATP5MC3, CSRP1, DTYMK, DPY30, TEX30, FABP5, EZR, CALM1, HAUS4, PSMC3, HSPA8, PRIM1, TOP2A, MKI67, DCK, BAK1, DYNLL1, TALDO1, NRM, TMPO, CDCA2, CARHSP1, SNRPC, VDAC1, ACTG1, SERINC3, THOC7, REEP4, TAGLN2, CLSPN, NCAPH, NSMCE1, DDX39B, BUB3, MIF, TPX2, NDUFB11, ARL6IP1, UBE2I, IMPA2, MYL12A, RAN, PBDC1, S100A13, UBE2A, SPC25, HNRNPC, ATP5F1B, CALR, USP1, CCDC34, NEIL3, SMC4, TMSB4X, COMMD1, MIF4GD, KIF20A, JPT1, CAPZA2, CMTM7, CORO1C, MDH1, U2AF1, UBE2S, FBXO5, NDUFB8, PRC1, PSMB7, LSM4, COX5A, BZW1, HNRNPK, EIF5A, NUBP1, MDH2, GNAI2, GAPDH, HNRNPA1, S100A4, PSMA2, ATP5PF, ALYREF, DCTPP1, RBBP4, SKA1, MCM5, MRPL51, SNRPB, MRPL20, SEC11C, DAZAP1, ANAPC13, SNRPA1, DUT, E2F1, LSM3, CENPE, HP1BP3, NXT1, CHAF1A, MAD2L1, LRRC58, TUBA1B, DLGAP5, H2AZ1, TPM4, CDC25B, PRELID1, CTBP1, PSMD8, INCENP, MICOS10, LMNB1, RANBP1, NDUFS5, COX7A2, SLBP, RFC5, YWHAQ, RPA3, CHAF1B, SEPHS1, SNRPD1, SNRPF, SYNCRIP, POLE4, HSP90B1, NDUFC1, MRPL33, SHCBP1, RTN3, PPIH, LDHA, ARSB, ATP5MF, AP2S1, MCM6, H2AZ2, MTCH1, CDC42, CST3, NDE1, UBE2L3, ACSL5, TLE5, NAP1L1, TMEM256, IDH3G, AGFG2, RAP1A, ACTN4, CDK4, COX6B1, SRSF3, CDKN2C, ATP1A1, RPA1, PTPA, KNSTRN, LSM5, BSG, PSMC4, CCNA2, SSRP1, CRIP1, H1-4, PLP2, CMC2, RAD21, IMPDH2, RBMXL1, E2F2, POLD1, ATP5ME, PPIL1, ANAPC15, SKA2, NUF2, TIPIN, SH3BGRL3, ARPC5, RBX1, MAGT1, PMM1, PAICS, PYCARD, BLMH, ANP32E, NUCKS1, HPRT1, PKMYT1, WDR76, PDIA6, AURKB, PCBD2, TUBB4B, SMS, RBM3, NCAPD2, IDH3A, HAUS8, SDHB, CDC20, ARHGDIA, DBI, CDCA4, CD47, TCEAL9, NASP, HNRNPF, CDCA5, SMC3, UCHL5, DEK, PPIB, DIAPH3, SERP2, SLC29A1, CALM2, EMP3, CDKN2D, PHGDH, PCNA, BIRC5, UBL4A, TUBA1C, PSMA4, CENPW, FKBP2, KIF22, CBFB, H2AX, TUBB, PKM, DBF4, ITGB1, NDUFAB1, PRELID3B, ERI1, PSAP, KIF20B, UBE2N, RRM2, RAC1, CDC45, S100A6, CBX5, ATP5PD, SMC2, PTBP1, BEX3, TPM3, CORO1A, ATP5F1C, SMDT1, HNRNPAB, RCC1, GDI2, HSD11B1, RFC4, PTMA, EZH2, PDIA3, NDUFV2, PSMA6, SPC24, PSMB2, CSNK2B, NCAPH2, ANP32B, H3-3A, PSME2, PSMA1, PSMB4, SGO1, MANF, MCM3, FXN, PFN1, ESYT1, DPCD, ARHGDIB, CBX3, CKS1B, HAT1, VPS36, PA2G4, H4C9, ABRACL, ERH, H1-5, RANGAP1, TPI1, HNRNPA3, HDGF, EIF2S1, NANS, NFYB, YWHAE, CYCS, GLIPR2, PPP1CC, GMNN, PPP1CA, NDUFS8, EIF4A1, EIF1AX, PSMB9, LAGE3, CIAO2A, MCM4, RIPK3, GLTP, YBX1, GNAS, CKAP2L, UCHL3, MRPL18, CLIC1, MAGOH, DDX39A, G3BP1, ELOB, LCP1, GNB2, TSPO, HDAC1, ILK, HJURP, CDK1, SUB1, PMF1, ETFA, CCNE1, HMMR, YWHAH, REEP5, RFC2, NONO, S100A10, SNX3, PSMB3, FUNDC2, CENPF, COXFA4, ESCO2, SIVA1, HIKESHI, RNASEH2B, MCM2, GINS2, ETFB, VIM, LGALS3, GTF2F1, CAPZB, ATP5PB, HELLS, HMGB3, HMGB1, OAZ1, MSRB1, MELK, CANX, SLC25A5, HSP90AA1, RBBP7, DEPDC1, MTPN, RBM8A, NUP62, NPM3, SRSF2, RALY, UBA2, PIH1D1
Column: 41375_2025_2766_MOESM2_ESM.xlsx-Supplementary_Table_3-Unnamed_8

Genes (14): LMNA, TNFAIP3, IL7R, GPR183, CD55, ANXA1, FTH1, BTG1, CXCR4, PABPC1, RGCC, ZFP36, ZFP36L2, TSC22D3
Column: 41375_2025_2766_MOESM2_ESM.xlsx-Supplementary_Table_3-Unnamed_9

Genes (17): CD74, DUSP2, DTHD1, ENC1, PIK3R1, CXCR4, EOMES, CD44, SH2D1A, CXCR5, CST7, CMC1, TRAT1, CRTAM, DKK3, CCR4, GZMK
Column: 41375_2025_2766_MOESM2_ESM.xlsx-Supplementary_Table_3-Unnamed_10

Genes (83): TRIB2, JARID2, MCM3AP, IRF8, DOCK9, EVL, P2RY14, RRAS, LDHB, KAT6A, FAS, LY6E, BASP1, PLEKHA5, TRAF1, CRIPTO, TNFAIP2, ZFX, DUSP9, SMARCAD1, MYC, CCR9, IRF4, IL2RB, SETBP1, TBX3, MCOLN2, STAT3, TBX21, POU6F1, NCOR2, POU5F1, NR0B1, PRKCE, LY6S, NANOG, FGF2, PAX6, ATR, CNMD, GZMK, ARL4C, SOX2, RNF138, LDHD, LDHC, REST, MAPK12, EOMES, SETDB1, IL7R, TXNIP, ALPL, BUB1, BCL6, NR1D2, HESX1, SPON1, SKIL, ZIC3, BAALC, TCF3, SALL4, LDHA, FUT4, TRAF4, ESRRB, ZFP42, TNFRSF1B, RIF1, ANTXR2, MAP3K8, CD27, PCGF2, CCR7, TERT, SATB1, TCL1A, IER3, HAND1, TIGIT, KLF4, LPIN1
Column: 41375_2025_2766_MOESM2_ESM.xlsx-Supplementary_Table_3-Unnamed_11

Genes (8): CD274, TIGIT, CTLA4, LAG3, CD160, PDCD1, HAVCR2, CD244
Column: 41375_2025_2766_MOESM2_ESM.xlsx-Supplementary_Table_3-Unnamed_12

Genes (1261): PHGDH, PLEKHG3, NDUFB7, SFXN4, PLEKHO2, MLH1, ANK2, SUSD3, BTF3L4, LRRC42, SAE1, AHCTF1, IRF1, NR4A3, HIGD1A, SNRPD3, HIPK2, SKP1, SQOR, GINS3, THOC3, GINS2, UQCRB, DDIT4, SRGN, ODC1, MAGOHB, DPP3, LIMS1, NCK2, DUSP11, KLF6, DMXL2, PSMD14, COX7A2, CISH, GGA2, SERTAD1, NASP, DEK, TMSB10, CHAF1B, LEO1, TUBG1, GINS1, ACAT2, ZNF280D, WDHD1, KDSR, EPC1, SH3BGRL3, DAAM1, IMPDH2, HAT1, MADD, PLOD1, HENMT1, MICAL2, KIF14, CYTIP, NAA20, TTC39C, POLA1, CERK, TIMELESS, GRAMD1A, MUC19, LPAR5, EIF1AY, TP53INP2, ARHGEF12, COX7C, DSCC1, RNF138, BIRC3, ITGB2, MCM2, GIMAP6, SKA3, SLC35F6, DGKI, GTF3C6, HS3ST3B1, CIRBP, ATIC, DARS2, CD48, ZDHHC9, KIAA1217, TSPO, ADGRG5, CEP128, TCF7, THAP5, PDIA4, G3BP2, SBDS, VIM, POLE, MIMS1, DUSP1, SELPLG, THEMIS, CDIN1, TIPARP, EIF4EBP2, PTPRD, B2M, ACTL6A, ATP5F1C, PCDH15, MGME1, ZNF793, NELL2, USP15, TSPAN5, SNRNP25, EWSR1, GLIPR2, PFDN5, ATP5F1B, TP53, AK2, ZBTB35, SLC4A10, ORC5, NABP2, H3-3B, SRP9, COX8A, RUVBL1, DNAH14, LAMP2, CXCR6, PRDX3, POLD3, MYBL1, EMP3, DCPS, SGO2, NFKB1, ATM, DARS1, ANP32B, NDUFAF4, BLVRA, SPON2, ABI3, LSM5, CYB561, PLAC8, BUB1, MYL12A, IFITM2, FANCI, CCNT1, MKI67, POLD1, CCNB2, PSMD8, SCAND1, SLC25A51, CACYBP, LCP1, PDCD4, ADGRV1, CNR2, CCND3, CIAO2A, CYLD, CTSA, RGS2, PSMG1, ZNF672, ARID5A, LGR6, MACROH2A1, TALDO1, ANP32A, ASF1B, ATP5PD, KIF15, LRRCC1, CTSC, NCAPG2, CD200R1, DNAJB11, DOK2, DMD, BTG1, EIF1B, COX15, SOX6, FDPS, TMEM273, MCM7, BLMH, YPEL5, MDH1, ETV7, HCST, SNRNP40, EXO1, PHF19, AQP3, GZMK, C1orf21, CDKN3, TIFA, SEMA3A, TNFAIP3, GABARAPL1, BRCA2, ERGIC1, COX4I1, TCP1, PSMA3, FH, CENPK, ATP5MC2, FRAS1, CHEK1, LDLRAP1, TSPAN2, SHMT2, FANCD2, CD52, FBXL3, CCDC59, HYCC1, HADH, BTLA, ALOX5AP, BTG2, SEPTIN6, ADAT1, SNRPD2, CBX5, CD53, PSMC2, IKZF3, S100A10, CREB5, FEN1, IL18RAP, JOSD1, RAB29, CHD1, A2M, SV2B, COPZ1, ILF2, TGIF1, SRSF3, GRIP1, POFUT4, NKG7, C1QBP, SLC25A3, PTPRT, MRM2, MCFD2, INPP4B, TRPV2, RSRP1, ADI1, NOP56, TSPAN14, ZNF326, RNASEH2B, PATL2, SLC35B1, CDCA5, PDE4B, PCMT1, PRELID3B, REL, SRSF2, PDGFD, BCAS2, CD99, BARD1, CD44, STN1, TTK, ITGA1, CLSTN2, BRCA1, RPF2, POLQ, BCLAF1, CCR7, PRR5L, CCDC88C, PRDM2, FERMT3, FBXO5, PPP2R5C, STMN1, PTTG1, CASP10, FOSL2, ARHGAP25, CD74, TANC1, NRXN3, WDR76, RBBP7, CENPW, FIRRM, TNFAIP8, JUNB, PIM1, RNMT, SDHB, NTRK2, MSN, FTL, UQCR10, NFKBIA, PDCL3, CCNB1, MYL6, TENT5C, PLEK, SLC5A6, RAD51AP1, ADRM1, CENPE, ZBTB25, SLC15A2, CCNA2, SERF2, AKR7A2, ATAD1, SPC24, FGFBP2, SEM1, DNAH8, RBM38, RFC3, AURKAIP1, GPRIN3, ITGB1, ETF1, GNPDA1, DPP4, GTSE1, GINS4, TACC1, TDP1, CCT8, PSMA4, HMCN1, DLGAP5, SAT1, DUT, RAC2, KNTC1, CBX3, ZBTB21, LAMA3, HAVCR2, COMMD8, STAT3, SAMM50, MYLK, RAPGEF1, PARP1, HNRNPA2B1, BCL2, CEMIP, CCDC30, ORC6, PRF1, CDCA2, IFRD1, FXYD5, USP16, MSH2, NCAPD2, S1PR1, ARPC3, PMAIP1, TRADD, AFF3, FAM111B, POMT1, DUSP10, DUSP4, POLR3E, DPYD, HHAT, GGCT, NUDT21, C1GALT1C1, RSRC2, MCM3, LY9, TK1, DNAJB6, MBP, MORF4L1, SERPINE2, COPB2, TXK, MYO5C, SFXN1, RFC4, EBNA1BP2, TOPBP1, PHACTR2, KIF20A, USP36, RLF, UTRN, PPP1R16B, NHERF1, FBN2, THSD4, AOAH, MESD, FAU, RYR2, ARHGDIB, SLC2A3, SVEP1, DDX24, SLC7A5, MTHFD2, NUP214, SNX20, INTS7, MRTO4, DOCK10, CENPU, PRRC2C, VCF1, EXOC5, PDZD11, U2AF1, NDUFB4, IL18R1, UBA52, IL2RG, PDE7A, CCNL2, OSBPL5, SNRPA1, LEF1, ITM2B, SLC1A5, IRAG2, IL16, RYR3, AHSA1, IKZF5, CPAP, NUP98, RRM1, LASP1, TENM2, SERBP1, CDC14A, NDUFAB1, TANC2, ARHGAP15, CYCS, ATP5F1E, POMP, TNFRSF25, TXN, IRF8, MCM5, LMNB2, TGFBR3, CAMK4, COX10, SLC29A1, SNX30, NUP85, IFITM1, SYTL3, PPP1CC, TES, ITGAM, NABP1, BRIP1, SMS, JAML, KLRD1, DUSP21, MALSU1, CCNL1, LIG1, VCL, PLK4, IDH1, UNG, RNF17, TMEM106C, FKBP5, ARHGEF3, NCOA1, GLRX3, IGF1R, ACOT7, UBLCP1, ACTB, CBX1, RAN, FARP1, BLOC1S2, MYD88, SUPT16H, UFC1, CCDC167, SIRAL2, ATG2A, EIF3E, SPAG5, SIRPG, KDM2A, PRUNE2, DNAH9, OAS2, PRPF4, ABCE1, DENND5B, S100A4, CXCR4, VDAC3, EIF2S3, SMARCA5, DIP2A, ZMAT1, S100A6, GNPNAT1, ZFP36L2, POC1A, VASH2, NPC1, ST3GAL1, SORBS2, SNRPB, LDHA, DGKA, HELLS, ACTN4, ABCA13, DDX17, TRPM3, PTMA, PPP2R3C, GRWD1, GUSB, ZNF367, CSMD1, PRP4K, FKBP1A, DOCK9, SMIM20, CCDC28B, MRFAP1L1, HAX1, UAP1, SYNE2, GOT2, ATP6V1C1, RPA3, TMEM126A, HIF1A, GNLY, HNRNPF, CDC20, HPRT1, IDI1, TOMM7, CDK4, UBE2L3, EIF2S1, PSMD6, STOML2, ATP8A1, ARL6IP5, SASH3, SKA2, PGAM1, MYLIP, SLC71A1, MPP7, ROBO1, RUNX2, POLE2, ASPM, CRELD2, FAM135B, DUSP2, DNAJC8, SIK1, HIVEP2, PLXND1, KCNAB2, MCM4, RIMS2, GPR183, COQ9, RNF19A, KRR1, ELOB, SNRPC, ANXA5, SHMT1, DHRS3, RPA2, TESPA1, ICMT, CCT3, TXN2, NUCKS1, IFI44L, MSI2, CCT5, MAT2B, PMVK, SMIM15, TOP2A, ITIH5, CRYZ, HSP90AB1, DNAH6, SNRPD1, RBM39, DENND3, TMC8, TPM3, ARPC5, ANXA7, TMEM170A, OXNAD1, KANSL1, CD28, FARSA, AP1G1, MBOAT1, TMEM123, HNRNPA1, SYNE1, AP1S2, HAUS1, NR1D2, PRKACB, CMKLR1, ZFAND5, AP1M1, VSIR, CALM1, HSPA5, OTULINL, DTYMK, KNL1, FOSB, UBR7, CD82, NEBL, HTATSF1, SH2D3C, MCTS1, KIF11, PPIL1, SEPHS1, XRCC4, CDK2AP2, PIK3R1, SPN, TMEM39B, ESR2, SMC2, CNKSR3, TWF1, PRKCH, EFCAB7, DDX3Y, HMMR, YWHAE, NR4A2, CLSPN, EDEM1, SMCHD1, SERPINB1, SORCS1, CENPQ, COMMD6, TRIB2, KLRG1, TMEM150A, UBE2A, ATP5MJ, ZWINT, RMI1, MCM6, SCD, TYMS, OSER1, TMEM14C, BACH2, TNFSF8, CORO1A, IL32, CSMD2, LDLR, MPDU1, RANBP1, HYDIN, SNRPB2, PTP4A1, PLEKHA2, WBP11, ADRB2, CFL1, FYN, LYPLA2, AHCY, PKNOX1, CNOT2, TPT1, ATG16L1, CAPZA1, CD69, SLFN5, SRI, KANSL2, SF3B3, ARHGAP5, SLC38A1, RASSF2, GDA, APP, CPPED1, RWDD4, DSTN, DNAJC15, DNAJB1, ESD, CENPN, MOB3A, OSTC, GIMAP7, FGR, PFN1, SELENOK, PRIM1, HNRNPR, RCC1, WDFY3, LEPROTL1, C14orf119, MTR, CDK1, ANK3, HADHA, NFKBIZ, B3GNT2, SVIP, FCGR3A, STK38, HNRNPA1L3, CSRNP1, TTC38, PEBP1, RHOA, BTF3, TTF2, TRPV3, LSG1, TYROBP, MAD2L1, JUN, SNRPG, TIMM13, CINP, LSM3, SRP14, CENPF, PSME3, ARHGEF2, DLG2, ST18, CCDC171, DYNLL1, OST4, ESYT1, NEIL3, EZH2, HSPA8, PAICS, CD38, SEC23B, GZMA, GAPDH, TREX1, FCMR, ABCA1, H2AZ1, MT2A, RUVBL2, ZFP36, SRSF5, ATP5MC1, EIF2B2, ZNF451, PPIB, EEF2, EML5, COTL1, ABRACL, EIF2S2, COLQ, CDC7, NBPF1, GK5, RRM2, NAMPT, PSMB6, PGD, GNAS, DNAH11, PDGFRB, NACA, PTK2, CALHM2, HSP90AA1, SESN1, RACK1, MZT1, ATP5PB, CHI3L2, VRK1, PFKFB3, PARP8, TSC22D3, NBEAL2, PRR11, GZMH, RBBP8, APOBEC3G, RTRAF, SNRPA, FIBP, TPRKB, APOBEC3B, ZBTB1, NDUFB9, OFD1, MATR3, PTGER2, CHN2, TC2N, CDK17, PCSK5, SARAF, PTPRZ1, TRAF5, BZW2, ATF6, CDC6, ATP5F1A, RABGAP1L, RELN, LRIG1, CDK2, XPO6, HNRNPM, PPP1R15A, JPT1, MPZL3, USH2A, DHFR, SLC38A11, BBS2, PSME4, CEMIP2, LAMA1, ANO9, MED23, ZFP64, IFNG, EYS, MCM10, CSRP1, FANCA, LRP2, PKHD1, SLA2, APOBEC3C, UBAC2, UCP2, TMCO1, NCAPH, ERN1, BIRC5, SATB1, FRMD5, CD3G, CMC1, PEF1, PCLAF, PSMB2, CEP78, DGKD, TPX2, IVNS1ABP, RIOK3, PGGHG, PATJ, SUMO3, EEIG1, ANAPC11, CDCA8, NUSAP1, HNRNPU, ITGA6, RCAN3, RGS1, HMGN2, ZBTB16, PZP, TMEM258, DNAJA1, ELOVL6, TMEM63A, SYPL1, ITSN1, DTL, IKZF2, SLC43A3, RAD21, DCTPP1, CEP68, DST, ERI1, HAUS3, EIF4A3, VDAC1, CST7, ARL14EP, SNRPF, SLC25A36, USP37, ZNF101, CECR2, CCT6A, NEB, PSMD1, HNRNPL, UBL7, PSME1, BRI3BP, UTP11, TROAP, CCSER2, TNFSF14, CENPC, GALNT11, GRHPR, ATP5MC3, BHLHE40, SGTB, BAK1, PRPF6, ZWILCH, EML4, TIMM10, CCNH, ARL6IP1, TPM4, NOP16, CHAF1A, PAG1, PRSS23, GBP1, RIDA, ZDHHC7, MITF, SHLD2, PNP, CENPX, CXCR3, FOXP2, MTHFD1, TAGAP, ITGB8, PDE4D, WDR3, PTPRG, GIMAP5, POLD2, FAT3, ABCB1, CLK1, PIGA, SIVA1, PBX1, NECAP1, CCT4, DCPH1, RASGRF2, DNAH10, PASK, FREM1, PPIF, IFI16, USP42, RGS3, IL6ST, POLR2A, ADSL, EIF1, SDE2, PDIA6, COL6A3, LAP3, YWHAZ, RANBP2, GIMAP4, PTPN2, CD3D, GMNN, BTG3, TBC1D10C, TJP1, JMJD1C, STK17B, HINT1, HMGB2, CDCA7L, UBE2C, PCNA, PELI1, H4C3, ITPRIP, LDHB, H2AZ2, NDUFB6, TPST2, ZNF274, PRDX1, NDUFV2, KHDC1, RASA3, SHCBP1, HSPA14, GGH, UBC, ECHDC1, ATG3, PER1, CALM3, DHX15, ORC1, SLC25A12, ABHD5, ITGA5, COX5B, DNMT1, POLR2E, CTNNAL1, ZNF331, JMJD6, NDUFS6, THOC7, PLAAT4, PABPC1, SP4, ATP6V1H, PSAT1, E2F2, NUTF2, ENSA, KEAP1, EIF4A1, MSL2, HIRIP3, ZC3H12A, NFATC3, NUDT1, DCLRE1A, MYL12B, SOD1, TFDP1, WDR18, MUC16, DYNC2I2, SERTAD3, HERPUD1, AKIRIN2, SLBP, FRY, POLA2, DDX21, ALDOA, VPS37B, FBN1, NLRC5, BANF1, ISCA1, GTSF1, CPS1, SGSH, CENPH, TCF4, ITGB3BP, CBR1, SREK1, HSPBP1, WDR1, METTL21A, DDX3X, LGALS1, DSN1, CDCA7, COPS3, HSPD1, MELK, THOC6, SCML4, S100A11, JMY, OGA, RORA, GZMB, SGSM3, CX3CR1, DNAH5, TMSB4X, TTC39B, RNF125, TUBA1B, SNRPE, PARP2, BID, SF1, BRD1, KCNMA1, MSH6, POLR2H, VPS4B, ENC1, CDC45, RAD51, TNFRSF10B, KBTBD2, RAB10, APIP, SRSF7, TRIM69, SRGAP3, XRCC6, MAD2L2, GIMAP8, HNRNPA3, RNASEH2A, USP1, ZEB2, TACC2, UQCRH, KLRB1, FOS, SIT1, HSPA9, PLK3, BOLA3, CREM, ACTR3, B4GALT1, SPDL1, VMA21, TMEM131L, MAT2A, TNRC6C, IL7R, NMI, CD83, FARSB, CRYBG1, ARHGAP30, ANXA6, FCRL6, SKIL, TRABD2A, DHCR24, SUMO1, ADGRG1, SYNJ2BP, ABCB11, RFC5, ANKFN1, RHOH, SLAMF1, NEMP1, CENPM, ZNF683, CSTF1, CDC42EP3, DBF4, PBXIP1, NDUFB5, APOBEC3H, ATAD2, RFT1, BNIP1, GPR171, LRP1B, PITPNC1, HMOX2, ANKRD36C, ADNP2, UBB, SLC25A20, ZNF714, NLE1, EEF1A1, RPH3A, ACAA2, SNRNP200, CCT7, TLN1, MVB12B, UBE2T, GSTO1, AKNA, ZNF394, CD2, WDR90, PTPRCAP, ATF7IP2, ST6GAL1, SELL, STING1, CASP1, SNAP91, AMD1, MAP3K8, CDC42, FHIP2A, LRR1, TNFRSF1A, NSD2, COX6B1, METRNL, MVP, ETFA, DCXR, PPIA, CIT, LTBP1, GALK1, MAPK1IP1L, IDH2, TRIP13, CNDP2
Column: 41375_2025_2766_MOESM2_ESM.xlsx-Supplementary_Table_4-Supplementary_Table_4_-_Marker_genes_for_individual_CD8_T_cell_clusters_from_plate-based_scRNA-Seq_Related_to_Figure_1

Genes (1623): TCF19, SLC38A1, ATP6V0E2, BTG1, ATP5PO, MRPS5, RBM8A, MEA1, ANP32E, N4BP2L2, MCM7, SATB1, CD320, ALDOA, HINT1, OSTF1, MRPL28, AKR1A1, CX3CR1, COTL1, GZMK, MRPL23, KIF23, ACTN1, RPA2, EIF1AY, MRPS7, DOCK10, CD247, RBM39, ANP32A, TRIM28, MATR3, MRPL51, SUMO3, BZW1, NDUFB4, SYNCRIP, TMEM14A, LPP, CXCR4, ARPC5, TIMM17A, FLT3LG, TMEM256, SLFN5, AOAH, APEX1, H2AZ1, CTSC, ARAF, SEC11C, DBI, DDX21, PYM1, YIF1B, ENSA, BCLAF1, PNKD, HAX1, AIFM1, TOPBP1, RFC3, NFYC, C12orf57, TPM3, SSRP1, DNAJB6, H3C8, DDX39A, PHPT1, HMGB3, MDH1, CCL4, H4C4, E2F8, SF3B5, NFKBIA, CAPZA1, PSMG1, ATIC, LDHA, EEF2, MCM6, SYPL1, BLOC1S1, MRPL15, ZEB2, TTF1, CBX1, CENPC, RACGAP1, CXCR3, VCL, CYRIB, CD52, LEPROTL1, H2AC21, EIF4G1, NUP37, HMGN3, H4C3, DCK, COX7C, VDAC1, RPS21, PRMT1, COMMD8, VPS35, NUCB2, TOR3A, TOR1A, AP1M1, GPI, EIF3K, MRPL4, CEP55, EBP, PRIM1, RPS18, MCM10, DNAJC8, DCTN3, MCTS1, THRAP3, DNAJB11, HNRNPAB, NCR3, RBM3, APOL6, RPS14, PSMB4, LYAR, OCIAD2, RIPOR2, RBM25, TPT1, MSN, HDAC1, NOSIP, SELL, TAP1, CBR1, NAP1L1, TCF7, MRPL27, SFXN1, ATP5F1B, TXN, ZC3HAV1, RPS8, IDI1, SRSF4, PPP2R1A, CDC37, SIT1, MT1E, RBL2, FERMT3, SGO1, ITGAL, TRIR, HLA-DRB1, NDC80, GIMAP7, TNFAIP3, NACA, FANCI, TAGAP, CEP63, SRGN, RUVBL2, SH2D1A, NDUFA6, CCNA2, ATP5MJ, TTK, WDHD1, PLK1, ATP5F1A, RPL3, BPTF, FYN, RPS27, CDCA4, YWHAB, KIF22, HSPA8, DEPDC1B, H2AC12, TIMM13, FOSB, PPP5C, H2AC17, DPP3, POLR2J, NDUFAB1, HIGD1A, PRELID3B, SLFN12L, BCL2L12, LSM5, PGAM1, MAP4K1, PSMD12, SPTAN1, LBH, COMT, PRP4K, PSMB5, STK38, UBE2J2, HMGN1, CCR7, SIVA1, U2AF2, EID1, ATP5MC1, RPL30, RPL14, MPLKIP, ATXN10, PRDX4, GMNN, NDUFA12, TMSB10, LEF1, DEPDC1, EIF6, KEAP1, VBP1, MMADHC, PTPN6, PCNA, SMARCB1, HIKESHI, CAPRIN1, PSMD7, ADSL, PTBP3, MRPL57, RPS9, RPL31, FAM111B, EXO1, IDH2, FABP5, PARP8, COPB2, CD38, SLC35A4, ANXA5, SDHB, ATP5F1E, HDDC2, ZNHIT1, COX6A1, E2F2, H2AJ, NUDC, CIAO2A, CEMIP2, NDUFS2, PHGDH, RASGRP2, ACOT7, ETFA, PIK3IP1, FANCD2, RHOA, PA2G4, PLAC8, BOLA3, POMP, CDK4, SHKBP1, TXNDC17, PER1, SAMHD1, RPL24, SELENOK, URM1, UBE2L6, SERBP1, RPS7, ARPC1B, DDB2, PNP, PARK7, IFITM1, HNRNPC, RPL5, KXD1, SSNA1, SHMT2, CACYBP, LYPLA2, SSR3, RCAN3, CST7, UQCRC1, GALM, ETF1, OST4, NDUFA2, CIAO2B, THOC3, GSTK1, TMEM126A, SUCLG1, CCT5, FXN, LSM2, HNRNPL, SRSF2, PMAIP1, MELK, KPNB1, RPL22L1, MTHFD2, RHOH, H2AC11, CLSPN, PDE4D, SRI, CCDC85B, PCED1B, LMNB1, ERAL1, SLIRP, TOMM5, FARSA, MSH2, NCAPD2, RNF167, CLIC1, CDC25B, SF1, M6PR, FDPS, CDCA8, RPL39, THYN1, KLRD1, PDE3B, SNRPA1, PSMC3, KLRG1, HNRNPM, NDUFS8, TRIP13, MT-ND5, RHOG, PABPC1, SPN, PRDX1, TTC1, SF3A2, CD300A, FGR, DDOST, CCDC28B, SH2D1B, COX17, DPM2, SNRPE, IDH3G, PPP1CA, NDUFS5, EZH2, GSTP1, IAH1, IFIT2, BZW2, SRA1, CD69, SUGT1, CNN2, MGME1, PPIG, KIF4A, RRP7A, ZNF394, PSMC4, ZDHHC12, RPS27A, RPS3A, S100A11, MT-ATP6, MACROH2A1, CPSF6, POLD2, LRRFIP1, RPL13A, CORO1A, ZBTB1, CHMP2A, NBEAL1, CYBA, RGS10, EIF2S1, TPI1, PTTG1, YPEL5, TRA2B, RFC5, EMC4, PSMC2, GZMB, ZBTB38, FLNA, RSRP1, PNISR, TIMM17B, ZNF800, IFI16, CD8B, LRR1, VDAC2, DNAJB1, EPC1, SF3A3, THOC6, SNF8, UQCC2, HNRNPA2B1, LDHB, CDCA5, HSP90AA1, PSMD8, CHCHD1, SYNE2, HMGB1, RNASEH2B, PLEKHJ1, TENT5C, PRRC2C, VIM, EZR, MRPS16, EIF2S2, CDCA7L, ARPC3, IKZF3, BAZ1B, CD63, FTH1, RPS15, BRCA2, UBE2A, MRPS18C, SF3B1, HSP90AB1, ANAPC15, NDUFB11, MRPS23, PHB1, CENPW, EBNA1BP2, H3-3B, SYNE1, MCM5, RAN, DOK2, MTCH2, ATP5PB, ZNF706, DAD1, SNRPD3, PRDX5, SRSF3, TMEM109, NAPA, NUP50, RPS3, TIPIN, NASP, GYPC, RRM1, H3C10, MCRS1, RESF1, PRELID1, GTSE1, RRM2, RPL9, SUCLG2, EIF4A1, RPL19, MT-CO3, MAPRE2, ECHDC1, ANAPC11, ATM, CCT6A, ADI1, RPS29, RNPS1, BCL2, BAK1, JUN, PRF1, ARL6IP5, CCT7, TOMM20, IL2RB, CYB5B, PCLAF, CDCA2, COXFA4, SDHC, PSMD4, HMGA1, DEK, BUB1, TMEM208, NOP56, RTCB, MT-CO1, BTF3, DIAPH3, MRPL37, MDH2, SERINC5, UCHL3, HCFC1R1, EEF1B2, RPL34, ARHGDIA, MANF, AQP3, PBK, NOP58, RFC2, H2BC11, RPL36A, KLRF1, ANP32B, CKAP2, SMC2, KLF6, POLA2, PSMG2, ACTR2, NABP2, CFL1, UBA1, NUP93, TUBA4A, RPS25, CTNNAL1, CDC45, ATF7IP2, OIP5, TRAPPC11, SGO2, DYNC2I2, TOMM22, NUTF2, XRCC1, UQCRC2, SNX5, POLR3K, ARHGAP30, CDCA3, DPY30, RNASEH2C, PASK, RPL37, LMAN2, SF3B4, MIF, MAGOH, COX7B, ATP6V0B, NUDCD2, CORO1B, GADD45GIP1, STIL, UQCRQ, SRRM1, BCCIP, ACTG1, ATP5F1C, TFRC, MRPL47, RPL15, CENPK, PLP2, HLA-DPB1, FIBP, LSM6, ADGRG1, LAP3, PPP1R12A, PPA1, RSRC2, EIF4A3, SAMM50, RPS4Y1, RPN1, RFC4, COX20, ZNF683, MRPL41, TIPRL, SELENOW, NUDT1, KIF2C, TUBG1, HELLS, RAD23A, EIF3E, ATP5IF1, PRDX2, KMT2A, TRNAU1AP, POP4, GATD3, METTL5, FUNDC2, H2BC9, BTF3L4, FSAF1, PAFAH1B3, MRTO4, SUZ12, RPL29, CMC1, SMG1, DYNLL1, SARAF, ARMH1, RPL35, PHF19, ARL6IP1, DCXR, MRPL16, USP39, ALOX5AP, TNRC6B, ZFP36, AAMP, LIMS1, RPL17, YEATS4, CIT, TXK, GLO1, PDCL3, MRPS26, AIP, NOP53, CZIB, RPS5, PHB2, PDAP1, NDUFB10, PLEK, ITGA4, TIMELESS, RER1, FBXO5, ARL1, PSMC6, RPS13, GLRX, CENPM, LCK, XPO1, SNRPA, RPL27, BUB3, CTSA, THOC7, ADRM1, RPL8, SPC24, SGTA, ADH5, MAD2L2, SRRT, SRP54, IFITM2, MPC2, MRPL52, APBB1IP, RPL21, NHP2, NCR1, RBX1, NFKBIZ, TIMMDC1, RBBP4, CENPU, KLRC1, TAX1BP1, DDX49, MBNL1, DCPS, PIN1, PSAT1, PPM1G, LIMD2, NDUFC1, HLA-DRA, EIF3I, JUNB, ASPM, MRPS12, CBX5, SNRPB2, RCC1, PFKL, CDC123, ATP5MC3, MRPS34, ESYT1, PNRC1, MICB, DNPH1, SUB1, PPP1R15A, UBL5, ELOB, PSMD2, PSMB3, DDX17, VRK1, TMEM183A, GLIPR2, FCGR3A, NCAPH, DOCK8, ITGB1BP1, TNIP3, NUBP2, ANXA1, HSBP1, H2AC13, RBM17, CISD2, GOT2, RPS6, COX6C, COA6, TPM4, MRPS14, HCST, COX4I1, LYPLA1, IFT25, GNLY, OXCT1, ATP5MG, HAT1, PRDX6, H2AZ2, PPIB, PRKDC, PPIA, H3C2, TRAPPC6A, UQCRFS1, RPL10, PDIA6, STAT4, SELPLG, SPCS3, MRPL22, ZAP70, AP1S1, RAB5IF, GDI2, ISCU, INCENP, ACD, TMEM123, WDR1, CCNB2, AK2, CUEDC2, PSMC5, KLRB1, SLC29A1, HSPH1, ARPC2, PRDX3, CMC2, FCMR, TEX264, GTF2A2, ADAM10, PRPS1, WASHC3, CEP350, GTF3C6, GON7, MORF4L1, MRPS15, CHCHD3, CAMK4, ADISSP, CDK2AP2, RABGAP1L, NDUFAF3, SNRPD2, MT2A, CD4, MCUB, PPP2R5C, CENPF, SPC25, MALSU1, AKAP13, RANBP1, TMEM167A, NAA38, ISG20, ANXA6, RNF19A, HAUS1, NONO, HINT2, DDX6, NDUFV1, PTBP1, P4HB, HSPBP1, NHERF1, IFRD1, TROAP, ILF2, HSPE1, TIGIT, PTPN7, GZMH, TRMT112, CIRBP, KHDRBS1, TESPA1, RPL11, HMGN2, TTC38, ZNF331, GART, MTFR2, PTMA, METTL26, COX5B, PGK1, RPL4, RPS24, ATP5MC2, ASF1B, GGCT, GIMAP4, NIPBL, MYL6, ITK, SSBP1, PARP15, FGFBP2, CKAP2L, TNFAIP8, PPP1CC, ANXA2, CALR, GABARAPL2, PFDN6, NCAPH2, TTC3, CD3G, SLC25A5, RPS27L, SHCBP1, ITGAE, HLA-E, CDK1, THEM4, RPS28, H2AX, HNRNPH3, GSDMD, FKBP3, RUVBL1, LIME1, OLA1, ENC1, ATG3, UBA2, DDX11, APOBEC3B, RAB8A, MAPK1IP1L, CNIH1, H2AC8, PRKCH, CHTF8, NDUFB9, CYBC1, COX16, WDR18, DARS1, HLA-DPA1, NOB1, STK17B, KIR2DL3, TMEM126B, PCBP1, PSIP1, BRCA1, RORA, RPL26L1, INO80E, RPA1, EMP3, GINS2, NUCLEOLIN, CBX3, PSMB8, LGALS1, LAGE3, SELENOM, GPS1, ISOC2, NUF2, IMPDH2, PAICS, RBBP7, KIF20B, HTATSF1, GBP5, CLTA, TRAT1, ACTR3, COMTD1, TAGLN2, KIF11, CISD1, KIF14, TOB1, YBX1, SNRNP70, CARHSP1, DECR1, RPA3, C11orf58, UBE2T, UNG, SLC25A3, USP14, RBIS, EXOSC3, POLR2K, MAL, CDC20, CSRP1, IL32, SPINT2, HPRT1, HSPA9, HJURP, MAGOHB, PTGDR, PTPA, SRP9, RNMT, TKT, CENPH, SERF2, NELFE, NDUFA1, FCER1G, FBL, JTB, VDAC3, MAT2A, RSL1D1, EIF5A, EXOSC8, SNRNP40, CCL5, SNRPF, CD47, CHD4, PNN, LSM4, SRSF1, EEF1A1, MZT1, SUPT16H, ENO1, PHF5A, SEC13, DHFR, HSPB1, GUK1, FAM162A, AHNAK, MYL12B, GEMIN6, U2AF1, ITM2A, ROMO1, CPSF3, CALM2, NUSAP1, DUT, LY6E, PSMD1, APMAP, DSN1, RPS23, TMEM258, DBNL, AATF, RPL18, GNG5, RAD51AP1, KMT2E, DNMT1, CCDC167, HNRNPF, CLPP, TXNDC12, RPL35A, YWHAQ, MFNG, HSD17B10, LDLRAP1, ATP5MF, CEP78, TUBB4B, BRK1, GGH, RPLP0, PSMD11, SMCHD1, RAB27A, MRPS21, TPRKB, EWSR1, LSM7, MYL12A, IKZF2, TRAF7, TMSB4X, VPS29, CLIC3, TIMCC, DHX15, ACTL6A, NEDD8, KPNA2, TBCA, SEC11A, OXNAD1, LCP1, CYC1, EIF3H, DTYMK, DCTN2, H2AC16, RBM10, C21orf58, KIR2DL2, NCAPG2, ESCO2, TK1, GUSB, SHMT1, RPL7A, MRPS18A, DBF4, GAPDH, POLR2D, CD59, FH, CD2, RPS15A, PSMD6, MT-ND3, TMEM106C, GHITM, ACAT1, LBR, PSMD3, GZMA, SLC2A3, TUFM, COPS3, SIRPG, H2BC14, STK10, MTX1, SRSF5, INTS11, TGFBR3, GLG1, THEMIS, STK17A, HADHA, PKM, RPS2, XRCC5, HMGB2, DCTPP1, MRPL18, MPDU1, TUBA1C, UBE2V2, PSMB1, C12orf75, RNASEH2A, ATP5PD, CCT3, GIMAP5, AP2S1, MYC, PTPRCAP, UBL7, ZWINT, HMMR, TRAPPC1, MCM2, TOP2A, ATF7IP, GMPS, NSA2, MRPS35, PLEK2, PIK3R1, CALM3, MYO1F, CCNH, UQCRH, CBLB, A1BG, ACTB, TSPYL2, SMC6, ATP5PF, PSMF1, RPL36, TIMM10, RPL41, KIFC1, PPP1R7, ELOVL1, RAD51C, ESD, RPS26, CTSW, EIF4E2, COX6B1, TBCB, SET, ERH, ELF1, GLRX3, TXNIP, BTLA, MRPS2, RPLP2, DNAJC15, NDUFB3, HNRNPA3, TMX1, ABRACL, SLC38A2, MRPL11, DTL, IL10RA, SNRPG, TRANK1, XRCC6, TAF9, RPL22, PSMA3, SDF2L1, AKNA, FAU, TPR, TPX2, JPT1, NKTR, NDUFB1, ADA, NAA20, SKA3, CKS1B, ACAT2, HNRNPR, EIF4G2, RPL7, CDKN2A, CCNL1, TCP1, TLN1, HSPA4, HSPA5, FRYL, SMC1A, PSME2, PSMA4, MRPL14, CD3D, ZNF593, SLC25A11, LRRC59, VAMP8, HAUS4, SF3B6, UCP2, COMMD4, NUDT21, RPL13, MYCBP2, ARPP19, PYCARD, ANKRD44, WDR76, NUDT16L1, CHCHD2, POLA1, SPON2, STMN1, NDUFV2, SYNC, NDUFS3, RPL23, NSD2, SEC61G, KLHDC3, COPE, EML4, ITGB2, NUP107, ALG5, TIMM8B, TRAPPC2L, SNU13, LSM3, RPL28, CYTIP, PTPRC, NEIL3, SMDT1, STIP1, ITGB3BP, SLC43A3, RPS6KB2, NUDT5, EIF3G, DHRS4L2, NUCKS1, AHSA1, CCT8, APEX2, CDK2, UBE2I, H4C6, ARHGAP9, POP7, SLBP, CD48, HSPD1, MAD2L1, STOML2, PMM1, H3C3, SELENOH, MACF1, RNF213, PMVK, UQCR10, TMPO, MRPL39, COPZ1, RALA, TOMM7, ABLIM1, B2M, SKIC8, PDHA1, H3C7, DYNC1H1, EIF1, COX8A, HDAC2, MRPS33, STAT1, GSTO1, MND1, MZT2B, MRPL20, LIMA1, YWHAE, ATP2B4, CD46, TUBB, PFDN2, ATP1B3, NDUFB7, CD27, HIRIP3, RIOK3, RPS19, DENND2D, HNRNPD, OAZ1, PUF60, ARHGEF3, SNRPC, NDUFB2, IMMT, HACD3, CYCS, DDT, AHCY, AURKAIP1, COA4, MT1X, ACAA2, PPID, BTG3, BARD1, RPL37A, S100A4, SAE1, TMEM14B, CCNB1, PPP4C, ARID5B, RPS16, SNRPB, RAD21, CELF2, POC1A, CSTB, EIF5, PDCD5, APOBEC3C, NME1-NME2, UTRN, PFN1, CR2, RTRAF, FANCG, RPS10, H2BC3, TSC22D3, CD28, ATAD5, CD74, CKAP5, CCT4, CHEK1, AURKA, SH3BGRL3, COA3, RHEB, UBL4A, TPGS2, POLR2L, FCRL6, SUMO1, CENPE, MTHFD1, SH3YL1, RAB1B, TACC3, CCDC34, CDKN3, CLNS1A, VMA21, IRF1, POLR2E, PSMB6, CCT2, PSMA7, C1GALT1C1, COX5A, PSMD13, MSH6, LNPEP, HNRNPK, RNF149, NCAPG, DNAJC9, PCMT1, PCNP, ARL6IP6, FKBP5, CKLF, PAG1, POLR2H, CCL3, CCDC124, NMI, SMC4, FOXP1, SKA2, RPL23A, VPS13C, CDCA7, MKI67, ELOC, NOLC1, SRSF7, NPM1, ROCK1, PARP1, ORC1, NCOR1, RPL10A, GADD45B, TYROBP, CDC5L, BLVRA, SERP1, TECR, DHRS7, IQGAP1, TTF2, GMFG, TXN2, PSMD14, FYB1, DSCC1, AKR1B1, FUS, CAPZB, MCM3, USP1, NSD1, LIG1, DNA2, MRPL3, SOD1, LTAP1, DDX5, CSK, ARF1, H3C4, POLR2G, ANLN, RPN2, RPLP1, PGD, HLA-DMA, TMEM14C, ACP1, RPSA, ITPA, RPS4X, NRM, RPL39L, CEP15, PFKP, FAM111A, EXOSC5, RAD51, PPT1, XCL2, UFD1, CCNF, MESD, AURKB, RPS12, TAF12, PRC1, RAC2, MBP, SMC3, RPL32, UBC, NDUFB5, DDX24, PSMC1, HNRNPU, UBE2L3, TALDO1, CKS2, PSMB2, SNRNP25, FUT7, RACK1, ORC6, RPL6, ERGIC3, H1-5, POLE3, PRPF19, MRPL13, RPL18A, BIRC5, CAP1, HOPX, ALKBH7, BAX, COX7A2, NDUFA8, PGRMC1, OSTC, CNDP2, PPP2R3C, IL2RG, C1QBP, UBE2C, HADH, H1-2, CTSH, VPS25, MCM4, HNRNPA1, MRPL42, MRPL17, MRPS11, TRABD2A, UBA52, ISCA1, UTP18, ADK, PCM1, UBE2N, SEC61B, FKBP1A, BST2, KDELR1, NKG7, HPF1, ARHGDIB, MT-ND2, IARS1, CENPN, ZNF638, ORMDL2, FDFT1, SAR1B, EXOSC9, SNRPD1, SBDS, PSMB9, NCKAP1L, ASH1L, MYH9, SETX, ECT2, HMOX2, FRG1, PTGES3, PDIA4, ANTKMT, COMMD6, NCAPD3, TTN, UCHL5, NOP10, RPL38, ZC3H15, EPRS1, PSMB10, RPL26, CHAF1B, NOL7, KLRC3, LAMTOR2, SUMO2, SLC35B1, DKC1, PKMYT1, GBP1, NELFCD, RPP30, CD7, ILK, PLAAT4, CDC6, HLA-DRB5, ATAD2, MRPS18B, NDUFS7, RBBP8, STK4, TUBA1B, S100A10, LTB, H1-3, TAF15, SMS, USP15, PPIH, MYL6B, H3-3A, PPP1R18, EIF3L, RPL12, UXT, DLGAP5, POLR2I, BANF1, FEN1, SH2D2A, TYMS, RALY, POLR2F, NDUFB6, KIF15, REL, NR4A2, PSMA6, NDUFS6, SKP2, DGKA, NELL2, UQCRB, CSDE1, PSMA5, ATG2A, KNL1, NDFIP1
Column: 41375_2025_2766_MOESM2_ESM.xlsx-Supplementary_Table_7-Supplementary_Table_7_-_Marker_genes_for_individual_CD8_T_cell_clusters_determined_by_droplet-based_scRNA-Seq_Related_to_Figure_4

Paper: PMC12634420
